Paper: PMC12166579 (part 3 of 3)
Gene lists read by software from the paper's tables and supplementary files (Rummagene). Names were converted to human gene symbols, whatever the organism studied; row order is not kept.

Column: 12935_2025_3843_MOESM1_ESM.xlsx-enrichmentMap_pathways-Unnamed_90; 12935_2025_3843_MOESM3_ESM.xlsx-enrichmentMap_pathways-Unnamed_90
Genes (16): VTA1, PIK3CB, GSK3B, IL2, UPP1, SNRPD3, POLR3A, RHOA, FOXO3, SUFU, IFNA14, ARHGEF12, CXCR4, RASA2, PIK3R2, KIDINS220

Column: 12935_2025_3843_MOESM1_ESM.xlsx-enrichmentMap_pathways-Unnamed_91; 12935_2025_3843_MOESM3_ESM.xlsx-enrichmentMap_pathways-Unnamed_91
Genes (15): PDE6H, RNF41, CDKN2A, LEP, PIK3CD, PRKACA, FRAT2, ENTPD6, CD40LG, PIAS4, SART1, RAC1, MAPK8IP2, ABLIM2, IL1R2

Column: 12935_2025_3843_MOESM1_ESM.xlsx-enrichmentMap_pathways-Unnamed_92; 12935_2025_3843_MOESM3_ESM.xlsx-enrichmentMap_pathways-Unnamed_92
Genes (15): PIK3R3, IFNA16, RASGRF1, BCAR1, POLR2A, SRGAP1, SYF2, DNAJC6, SOS1, ENTPD5, CDKN1C, PRKCG, TLR3, KIT, LAMC3

Column: 12935_2025_3843_MOESM1_ESM.xlsx-enrichmentMap_pathways-Unnamed_93; 12935_2025_3843_MOESM3_ESM.xlsx-enrichmentMap_pathways-Unnamed_93
Genes (15): ARF6, EFNA2, CDKN1B, CDK4, CBLC, ENTPD3, PDE6G, CD70, MAPK1, MAPK9, IL26, CRNKL1, MAP2K5, TLR4, PRKACB

Column: 12935_2025_3843_MOESM1_ESM.xlsx-enrichmentMap_pathways-Unnamed_94; 12935_2025_3843_MOESM3_ESM.xlsx-enrichmentMap_pathways-Unnamed_94
Genes (15): GNB5, TAB1, PPP3CB, CDKN1A, IL19, RASA1, RPS6KA1, MAPK10, RASGRF2, U2SURP, POLR2D, CHMP1B, WNT16, ENTPD1, TNFRSF11B

Column: 12935_2025_3843_MOESM1_ESM.xlsx-enrichmentMap_pathways-Unnamed_95; 12935_2025_3843_MOESM3_ESM.xlsx-enrichmentMap_pathways-Unnamed_95
Genes (15): WNT3A, TLR1, LEPR, DLG1, EFNA1, FGFR4, PRKACG, CDKN2D, NT5C1B, PSD2, YWHAQ, IL10, HNRNPA1, PLCG1, DCK

Column: 12935_2025_3843_MOESM1_ESM.xlsx-enrichmentMap_pathways-Unnamed_96; 12935_2025_3843_MOESM3_ESM.xlsx-enrichmentMap_pathways-Unnamed_96
Genes (15): HRAS, CXCR6, PRPF3, MAP2K6, PPP3CA, PAK1, POLR2C, DPYSL5, NT5C, CCNA1, DVL3, IL10RA, FOS, USP8, PLCG2

Column: 12935_2025_3843_MOESM1_ESM.xlsx-enrichmentMap_pathways-Unnamed_97; 12935_2025_3843_MOESM3_ESM.xlsx-enrichmentMap_pathways-Unnamed_97
Genes (15): MAPK8IP3, RAC2, CDKN2B, AQR, NME7, SOS1, SEMA3A, ADCY8, RELT, GNAI3, PLD1, PIK3CA, MAPK8, TLR2, PSD4

Column: 12935_2025_3843_MOESM1_ESM.xlsx-enrichmentMap_pathways-Unnamed_98; 12935_2025_3843_MOESM3_ESM.xlsx-enrichmentMap_pathways-Unnamed_98
Genes (15): CDKN2C, UNC5C, LEP, PRDM4, AK3, MAP3K6, IRF5, CRK, DVL2, IL10RB, WWP1, PRPF4, BCR, PIK3CB, ADCY9

Column: 12935_2025_3843_MOESM1_ESM.xlsx-enrichmentMap_pathways-Unnamed_99; 12935_2025_3843_MOESM3_ESM.xlsx-enrichmentMap_pathways-Unnamed_99
Genes (15): IL19, HLA-C, PIK3CG, FZR1, CXCL12, ADCY6, RAC3, PIK3CD, NRP1, CASP3, POLR1H, PAX8, MAPKAPK2, EPOR, LSM3

Column: 12935_2025_3843_MOESM1_ESM.xlsx-enrichmentMap_pathways-Unnamed_100; 12935_2025_3843_MOESM3_ESM.xlsx-enrichmentMap_pathways-Unnamed_100
Genes (14): SMC3, CXCR4, MAPK3, IL6, CASP9, GSK3B, CCR10, AK7, MAP3K12, BCL10, FZD3, LTA, IL11, SF3B4

Column: 12935_2025_3843_MOESM1_ESM.xlsx-enrichmentMap_pathways-Unnamed_101; 12935_2025_3843_MOESM3_ESM.xlsx-enrichmentMap_pathways-Unnamed_101
Genes (14): PSEN1, DKK1, RAC1, IL17A, MAX, FGFR3, IL3RA, PIK3R1, HLA-B, GNB1, ADCY7, ANAPC13, PPIH, IL4

Column: 12935_2025_3843_MOESM1_ESM.xlsx-enrichmentMap_pathways-Unnamed_102; 12935_2025_3843_MOESM3_ESM.xlsx-enrichmentMap_pathways-Unnamed_102
Genes (14): IL3, NTF4, SLU7, ADCY5, PRKCI, CASP8, IRF7, CRKL, PCNA, IL18, CXXC4, MAPK1, FYN, FGFR1

Column: 12935_2025_3843_MOESM1_ESM.xlsx-enrichmentMap_pathways-Unnamed_103; 12935_2025_3843_MOESM3_ESM.xlsx-enrichmentMap_pathways-Unnamed_103
Genes (14): BUD31, GMPS, EP300, IL5, TTK, RASA1, SEMA5B, TNFRSF9, DVL1, CXCR2, IRAK2, PIK3R2, RARB, XCR1

Column: 12935_2025_3843_MOESM1_ESM.xlsx-enrichmentMap_pathways-Unnamed_104; 12935_2025_3843_MOESM3_ESM.xlsx-enrichmentMap_pathways-Unnamed_104
Genes (13): SH3GL3, FGF14, IL2RG, NTF3, PHF5A, HRAS, PTK2B, FOS, PKMYT1, FGF9, FOSL1, OSM, ADCY10

Column: 12935_2025_3843_MOESM1_ESM.xlsx-enrichmentMap_pathways-Unnamed_105; 12935_2025_3843_MOESM3_ESM.xlsx-enrichmentMap_pathways-Unnamed_105
Genes (13): CUL1, SRSF10, RPS6KA2, POLR3K, CDK2, RARA, IL2RB, GDF5, PIK3CG, IRAK1, CDC42, SEMA3B, CXCR1

Column: 12935_2025_3843_MOESM1_ESM.xlsx-enrichmentMap_pathways-Unnamed_106; 12935_2025_3843_MOESM3_ESM.xlsx-enrichmentMap_pathways-Unnamed_106
Genes (13): SRSF6, PLCB2, IL15RA, POLR1B, RPS6KA3, TSG101, CDC26, CBLB, FGF8, RAP1A, GSK3B, VAV3, WNT10A

Column: 12935_2025_3843_MOESM1_ESM.xlsx-enrichmentMap_pathways-Unnamed_107; 12935_2025_3843_MOESM3_ESM.xlsx-enrichmentMap_pathways-Unnamed_107
Genes (13): FGF7, E2F5, PIK3R3, SEMA3E, WNT4, SNRPA, IL15, FGF17, PNP, PIK3R1, HLA-A, OSM, SOS2

Column: 12935_2025_3843_MOESM1_ESM.xlsx-enrichmentMap_pathways-Unnamed_108; 12935_2025_3843_MOESM3_ESM.xlsx-enrichmentMap_pathways-Unnamed_108
Genes (13): RRM2B, CXCL13, RAP1B, SMAD3, CDK4, ADCY8, FGF6, RBM8A, ERBB4, DPYSL2, CBL, FGF16, PIK3R2

Column: 12935_2025_3843_MOESM1_ESM.xlsx-enrichmentMap_pathways-Unnamed_109; 12935_2025_3843_MOESM3_ESM.xlsx-enrichmentMap_pathways-Unnamed_109
Genes (13): WEE1, TCF7, IRAK3, CXCL10, FGF10, HSPA1L, FGF5, LIMK2, CHP1, LTB, PDE1A, IL15RA, SRSF7

Column: 12935_2025_3843_MOESM1_ESM.xlsx-enrichmentMap_pathways-Unnamed_110; 12935_2025_3843_MOESM3_ESM.xlsx-enrichmentMap_pathways-Unnamed_110
Genes (12): IFNGR2, LIMK1, MTOR, PLCB1, POLR2J2, SMAD4, SNRPA1, HSPA1B, E2F4, GRB2, TP53, TNFRSF25

Column: 12935_2025_3843_MOESM1_ESM.xlsx-enrichmentMap_pathways-Unnamed_111; 12935_2025_3843_MOESM3_ESM.xlsx-enrichmentMap_pathways-Unnamed_111
Genes (12): E2F3, LTBR, HNRNPM, FGF3, RAC1, ABLIM1, HPRT1, ADCY9, FGF11, IL15, PIK3CA, ERBB3

Column: 12935_2025_3843_MOESM1_ESM.xlsx-enrichmentMap_pathways-Unnamed_112; 12935_2025_3843_MOESM3_ESM.xlsx-enrichmentMap_pathways-Unnamed_112
Genes (12): IFNG, HSPA2, PIK3CB, IL22RA1, ADCY6, ROCK2, GART, FGF12, TP53, SNRPB, FGF4, TCF7L2

Column: 12935_2025_3843_MOESM1_ESM.xlsx-enrichmentMap_pathways-Unnamed_113; 12935_2025_3843_MOESM3_ESM.xlsx-enrichmentMap_pathways-Unnamed_113
Genes (12): SMAD2, PAPSS1, PIK3CD, FGF13, TRA2B, CD40LG, RAB11FIP4, CHUK, IFNGR1, KITLG, SEMA7A, E2F2

Column: 12935_2025_3843_MOESM1_ESM.xlsx-enrichmentMap_pathways-Unnamed_114; 12935_2025_3843_MOESM3_ESM.xlsx-enrichmentMap_pathways-Unnamed_114
Genes (12): CD40, PLA2G1B, FGF1, EPHA1, RAF1, GAB1, IFNB1, SNRPB2, ORC1, WNT1, SH3GL1, PAPSS2

Column: 12935_2025_3843_MOESM1_ESM.xlsx-enrichmentMap_pathways-Unnamed_115; 12935_2025_3843_MOESM3_ESM.xlsx-enrichmentMap_pathways-Unnamed_115
Genes (11): NT5M, MAPK8, PTCH2, ORC2, FASLG, NTN4, PUF60, IFNAR1, EPS15, PRKCB, RPS6KA1

Column: 12935_2025_3843_MOESM1_ESM.xlsx-enrichmentMap_pathways-Unnamed_116; 12935_2025_3843_MOESM3_ESM.xlsx-enrichmentMap_pathways-Unnamed_116
Genes (12): GHR, ADCY7, FGF2, IFNAR2, EPHA5, ADCY4, MAPKAPK3, CCNE2, DNM1L, EP300, SRSF5, SHC2

Column: 12935_2025_3843_MOESM1_ESM.xlsx-enrichmentMap_pathways-Unnamed_117; 12935_2025_3843_MOESM3_ESM.xlsx-enrichmentMap_pathways-Unnamed_117
Genes (12): EPHA7, HSPA1A, IKBKG, CDK6, WNT7A, IL18RAP, CXCL1, ATF4, IMPDH1, SNRNP70, FGF21, IL21

Column: 12935_2025_3843_MOESM1_ESM.xlsx-enrichmentMap_pathways-Unnamed_118; 12935_2025_3843_MOESM3_ESM.xlsx-enrichmentMap_pathways-Unnamed_118
Genes (12): BAD, IL20RB, PCBP1, CXCL9, HRAS, EPHA3, SHC1, TFRC, IRS1, GSK3B, ORC4, IMPDH2

Column: 12935_2025_3843_MOESM1_ESM.xlsx-enrichmentMap_pathways-Unnamed_119; 12935_2025_3843_MOESM3_ESM.xlsx-enrichmentMap_pathways-Unnamed_119
Genes (12): WNT7B, EPHA2, MAPK9, CCNB2, PLCB3, IL17RA, PPIL1, ZNF274, IL2RA, POLR3H, SH3GL2, CACNG2

Column: 12935_2025_3843_MOESM1_ESM.xlsx-enrichmentMap_pathways-Unnamed_120; 12935_2025_3843_MOESM3_ESM.xlsx-enrichmentMap_pathways-Unnamed_120
Genes (12): FGF23, MAPK10, GH1, SF3B6, PLCB4, PSEN1, NTRK2, CDK7, SMAP1, POLR2J3, IL22RA1, EPHA4

Column: 12935_2025_3843_MOESM1_ESM.xlsx-enrichmentMap_pathways-Unnamed_121; 12935_2025_3843_MOESM3_ESM.xlsx-enrichmentMap_pathways-Unnamed_121
Genes (12): SRSF4, WNT3A, MAD2L2, POLR1A, RAB11FIP2, PIK3CG, IL20RA, SEMA4G, LIF, WNT8A, ADCY5, CACNG3

Column: 12935_2025_3843_MOESM1_ESM.xlsx-enrichmentMap_pathways-Unnamed_122; 12935_2025_3843_MOESM3_ESM.xlsx-enrichmentMap_pathways-Unnamed_122
Genes (12): CXCR5, IRS4, ORC5, MAP2K2, POLR3B, GH2, SRSF3, PPP3CB, MKNK2, IL2, WNT8B, FGFR2

Column: 12935_2025_3843_MOESM1_ESM.xlsx-enrichmentMap_pathways-Unnamed_123; 12935_2025_3843_MOESM3_ESM.xlsx-enrichmentMap_pathways-Unnamed_123
Genes (12): WNT2, NTRK1, FGF18, LIFR, SNRPD1, IL6R, KDR, HDAC1, GUCY1B1, CCL27, FES, MECOM

Column: 12935_2025_3843_MOESM1_ESM.xlsx-enrichmentMap_pathways-Unnamed_124; 12935_2025_3843_MOESM3_ESM.xlsx-enrichmentMap_pathways-Unnamed_124
Genes (12): NOS2, PIK3R3, IL18R1, THOC2, HDAC2, WNT3, STK4, WAS, KIT, PIK3R1, PKLR, PPP3CA

Column: 12935_2025_3843_MOESM1_ESM.xlsx-enrichmentMap_pathways-Unnamed_125; 12935_2025_3843_MOESM3_ESM.xlsx-enrichmentMap_pathways-Unnamed_125
Genes (12): TNFSF4, CDK5, GUCY2C, CRLF2, PIK3R2, STK3, PREX1, SNRPC, FGFR4, CCNH, BAX, WNT5A

Column: 12935_2025_3843_MOESM1_ESM.xlsx-enrichmentMap_pathways-Unnamed_126; 12935_2025_3843_MOESM3_ESM.xlsx-enrichmentMap_pathways-Unnamed_126
Genes (12): ENTPD4, CALML6, PPIE, CCNB3, MAPK8IP1, MAP2K1, IFNK, TNFRSF4, WNT6, RGS3, GIT2, RHOA

Column: 12935_2025_3843_MOESM1_ESM.xlsx-enrichmentMap_pathways-Unnamed_127; 12935_2025_3843_MOESM3_ESM.xlsx-enrichmentMap_pathways-Unnamed_127
Genes (11): PKM, NTRK3, DNM1, SPRY2, CX3CR1, FGFR2, CXCR4, SRSF2, MOS, CTNNB1, FYN

Column: 12935_2025_3843_MOESM1_ESM.xlsx-enrichmentMap_pathways-Unnamed_128; 12935_2025_3843_MOESM3_ESM.xlsx-enrichmentMap_pathways-Unnamed_128
Genes (10): GUCY1A1, PPP2CB, CXCR2, EPHA6, CCL3L3, IL6ST, SRSF1, FGFR3, FZD3, RAP1A

Column: 12935_2025_3843_MOESM1_ESM.xlsx-enrichmentMap_pathways-Unnamed_129; 12935_2025_3843_MOESM3_ESM.xlsx-enrichmentMap_pathways-Unnamed_129
Genes (9): NTN3, MAPT, GNG8, KIT, GUK1, PDGFRB, PPP2CA, LDLRAP1, SPRY1

Column: 12935_2025_3843_MOESM1_ESM.xlsx-enrichmentMap_pathways-Unnamed_130; 12935_2025_3843_MOESM3_ESM.xlsx-enrichmentMap_pathways-Unnamed_130
Genes (9): CXCR1, RET, RAP1B, RB1, PPP2R1A, EDA, CHP1, IL7, GUCY2F

Column: 12935_2025_3843_MOESM1_ESM.xlsx-enrichmentMap_pathways-Unnamed_131; 12935_2025_3843_MOESM3_ESM.xlsx-enrichmentMap_pathways-Unnamed_131
Genes (8): TBL1X, STAM2, CXCL14, CASP3, ADK, CCL28, PPP3CB, CCR5

Column: 12935_2025_3843_MOESM1_ESM.xlsx-enrichmentMap_pathways-Unnamed_132; 12935_2025_3843_MOESM3_ESM.xlsx-enrichmentMap_pathways-Unnamed_132
Genes (8): PPP2R1B, ITPA, GHR, FGFR3, IL1A, PRKCD, PRKCZ, PPP3CA

Column: 12935_2025_3843_MOESM1_ESM.xlsx-enrichmentMap_pathways-Unnamed_133; 12935_2025_3843_MOESM3_ESM.xlsx-enrichmentMap_pathways-Unnamed_133
Genes (8): HCK, EDAR, POLR1C, PIAS2, IFNL3, ROCK2, PSD3, CACNA1H

Column: 12935_2025_3843_MOESM1_ESM.xlsx-enrichmentMap_pathways-Unnamed_134; 12935_2025_3843_MOESM3_ESM.xlsx-enrichmentMap_pathways-Unnamed_134
Genes (8): CACNA1G, NKD1, IFNL1, FGFR1, IL24, CXCL8, ASAP3, URAD

Column: 12935_2025_3843_MOESM1_ESM.xlsx-enrichmentMap_pathways-Unnamed_135; 12935_2025_3843_MOESM3_ESM.xlsx-enrichmentMap_pathways-Unnamed_135
Genes (8): HSPA6, CNTF, POLE4, RAC2, FGF14, CACNA1I, SOCS4, FZD10

Column: 12935_2025_3843_MOESM1_ESM.xlsx-enrichmentMap_pathways-Unnamed_136; 12935_2025_3843_MOESM3_ESM.xlsx-enrichmentMap_pathways-Unnamed_136
Genes (8): RAB5C, FGF17, RRM1, CNTFR, WASL, PIK3CA, ATF4, FZD5

Column: 12935_2025_3843_MOESM1_ESM.xlsx-enrichmentMap_pathways-Unnamed_137; 12935_2025_3843_MOESM3_ESM.xlsx-enrichmentMap_pathways-Unnamed_137
Genes (8): NKD2, TNFSF13B, PIK3CB, POLR3D, RASGRP2, FGF16, DAB2, TAB1

Column: 12935_2025_3843_MOESM1_ESM.xlsx-enrichmentMap_pathways-Unnamed_138; 12935_2025_3843_MOESM3_ESM.xlsx-enrichmentMap_pathways-Unnamed_138
Genes (8): TCF7L1, RRM2, FGF10, PDGFC, PIM1, FOS, SMURF2, MAP2K1

Column: 12935_2025_3843_MOESM1_ESM.xlsx-enrichmentMap_pathways-Unnamed_139; 12935_2025_3843_MOESM3_ESM.xlsx-enrichmentMap_pathways-Unnamed_139
Genes (8): IFNL2, RUVBL1, VEGFA, ADCY4, TAOK2, HRAS, NT5C3A, CUL2

Column: 12935_2025_3843_MOESM1_ESM.xlsx-enrichmentMap_pathways-Unnamed_140; 12935_2025_3843_MOESM3_ESM.xlsx-enrichmentMap_pathways-Unnamed_140
Genes (8): GRB2, PDE8B, RPS6KA6, CCR3, VEGFC, PPARD, PIK3CD, CHMP3

Column: 12935_2025_3843_MOESM1_ESM.xlsx-enrichmentMap_pathways-Unnamed_141; 12935_2025_3843_MOESM3_ESM.xlsx-enrichmentMap_pathways-Unnamed_141
Genes (8): POLR3GL, CCR4, LIF, PPP3CB, VPS37A, PPP3R2, VEGFB, FGF11

Column: 12935_2025_3843_MOESM1_ESM.xlsx-enrichmentMap_pathways-Unnamed_142; 12935_2025_3843_MOESM3_ESM.xlsx-enrichmentMap_pathways-Unnamed_142
Genes (8): GH1, TP53, FGF12, CXCR6, EGFR, CCR9, CACNG8, NT5E

Column: 12935_2025_3843_MOESM1_ESM.xlsx-enrichmentMap_pathways-Unnamed_143; 12935_2025_3843_MOESM3_ESM.xlsx-enrichmentMap_pathways-Unnamed_143
Genes (8): IL2RG, NGFR, NPR2, PPP5C, WNT10A, PPP3CA, GH2, CCR5

Column: 12935_2025_3843_MOESM1_ESM.xlsx-enrichmentMap_pathways-Unnamed_144; 12935_2025_3843_MOESM3_ESM.xlsx-enrichmentMap_pathways-Unnamed_144
Genes (8): PPP3CC, FGF13, PRKCZ, NPR1, VPS37B, PPP2R5A, IL22RA2, IFNW1

Column: 12935_2025_3843_MOESM1_ESM.xlsx-enrichmentMap_pathways-Unnamed_145; 12935_2025_3843_MOESM3_ESM.xlsx-enrichmentMap_pathways-Unnamed_145
Genes (8): LIFR, CACNG6, PPP2R5E, IL2RB, WNT4, PDE10A, CCR6, PDGFA

Column: 12935_2025_3843_MOESM1_ESM.xlsx-enrichmentMap_pathways-Unnamed_146; 12935_2025_3843_MOESM3_ESM.xlsx-enrichmentMap_pathways-Unnamed_146
Genes (8): CCR7, ACVRL1, PPP3R1, ENTPD6, CBLB, TSLP, SMAD3, PPP2R5D

Column: 12935_2025_3843_MOESM1_ESM.xlsx-enrichmentMap_pathways-Unnamed_147; 12935_2025_3843_MOESM3_ESM.xlsx-enrichmentMap_pathways-Unnamed_147
Genes (8): PDGFB, IL4, CACNG7, ETS1, PPP2R5C, CCR8, CBL, ENTPD2

Column: 12935_2025_3843_MOESM1_ESM.xlsx-enrichmentMap_pathways-Unnamed_148; 12935_2025_3843_MOESM3_ESM.xlsx-enrichmentMap_pathways-Unnamed_148
Genes (8): MAP2K4, GRB2, SMAD4, PPP2R5B, ENTPD5, PSD, CCL4L2, IL4R

Column: 12935_2025_3843_MOESM1_ESM.xlsx-enrichmentMap_pathways-Unnamed_149; 12935_2025_3843_MOESM3_ESM.xlsx-enrichmentMap_pathways-Unnamed_149
Genes (8): MAPK3, ACVR2B, SPRY3, SMAD2, ATF2, ENTPD3, FZD2, NEDD4

Column: 12935_2025_3843_MOESM1_ESM.xlsx-enrichmentMap_pathways-Unnamed_150; 12935_2025_3843_MOESM3_ESM.xlsx-enrichmentMap_pathways-Unnamed_150
Genes (8): NUDT5, CXCL16, PDGFRA, EGF, RUNX1, SFRP5, PDGFRB, IL5

Column: 12935_2025_3843_MOESM1_ESM.xlsx-enrichmentMap_pathways-Unnamed_151; 12935_2025_3843_MOESM3_ESM.xlsx-enrichmentMap_pathways-Unnamed_151
Genes (8): ENTPD1, JMJD7-PLA2G4B, PIK3CG, PARD6G, RAC1, SFRP4, IKBKG, ACVR2A

Column: 12935_2025_3843_MOESM1_ESM.xlsx-enrichmentMap_pathways-Unnamed_152; 12935_2025_3843_MOESM3_ESM.xlsx-enrichmentMap_pathways-Unnamed_152
Genes (8): SOCS7, CHP1, SOS1, ACVR1B, SH3KBP1, PFAS, HRAS, MAP4K3

Column: 12935_2025_3843_MOESM1_ESM.xlsx-enrichmentMap_pathways-Unnamed_153; 12935_2025_3843_MOESM3_ESM.xlsx-enrichmentMap_pathways-Unnamed_153
Genes (7): MAPK1, ACVR1, PLA2G6, WNT1, IL5RA, NT5C1B, ARFGAP2

Column: 12935_2025_3843_MOESM1_ESM.xlsx-enrichmentMap_pathways-Unnamed_154; 12935_2025_3843_MOESM3_ESM.xlsx-enrichmentMap_pathways-Unnamed_154
Genes (7): RAB5B, PIK3R1, PLA2G2E, RUNX1T1, VEGFD, APRT, IKBKG

Column: 12935_2025_3843_MOESM1_ESM.xlsx-enrichmentMap_pathways-Unnamed_155; 12935_2025_3843_MOESM3_ESM.xlsx-enrichmentMap_pathways-Unnamed_155
Genes (7): TNFRSF13B, PLA2G10, WNT7A, RAB4A, PRPS1L1, HRAS, IL6

Column: 12935_2025_3843_MOESM1_ESM.xlsx-enrichmentMap_pathways-Unnamed_156; 12935_2025_3843_MOESM3_ESM.xlsx-enrichmentMap_pathways-Unnamed_156
Genes (7): IL25, PPAT, MAP4K4, GSK3B, EHD4, CBLB, PIK3R2

Column: 12935_2025_3843_MOESM1_ESM.xlsx-enrichmentMap_pathways-Unnamed_157; 12935_2025_3843_MOESM3_ESM.xlsx-enrichmentMap_pathways-Unnamed_157
Genes (6): TNFSF15, WNT7B, RPS6KA5, CCR1, NME7, RAB5A

Column: 12935_2025_3843_MOESM1_ESM.xlsx-enrichmentMap_pathways-Unnamed_158; 12935_2025_3843_MOESM3_ESM.xlsx-enrichmentMap_pathways-Unnamed_158
Genes (6): GSK3A, AP2S1, NT5C, EPO, CBL, BRAF

Column: 12935_2025_3843_MOESM1_ESM.xlsx-enrichmentMap_pathways-Unnamed_159; 12935_2025_3843_MOESM3_ESM.xlsx-enrichmentMap_pathways-Unnamed_159
Genes (6): IKBKB, WNT8A, XCL2, EHD2, IL9R, ALLC

Column: 12935_2025_3843_MOESM1_ESM.xlsx-enrichmentMap_pathways-Unnamed_160; 12935_2025_3843_MOESM3_ESM.xlsx-enrichmentMap_pathways-Unnamed_160
Genes (6): CXCL1, POLR1H, PLA2G4B, WNT8B, ITK, IL2RA

Column: 12935_2025_3843_MOESM1_ESM.xlsx-enrichmentMap_pathways-Unnamed_161; 12935_2025_3843_MOESM3_ESM.xlsx-enrichmentMap_pathways-Unnamed_161
Genes (5): MAP3K11, TNF, EHD3, WNT2, CCL1

Column: 12935_2025_3843_MOESM1_ESM.xlsx-enrichmentMap_pathways-Unnamed_162; 12935_2025_3843_MOESM3_ESM.xlsx-enrichmentMap_pathways-Unnamed_162
Genes (5): AP2M1, CXCL13, CXCR5, CTNNA2, CACNA2D2

Column: 12935_2025_3843_MOESM1_ESM.xlsx-enrichmentMap_pathways-Unnamed_163; 12935_2025_3843_MOESM3_ESM.xlsx-enrichmentMap_pathways-Unnamed_163
Genes (5): SNF8, IL1A, GNG12, IFNA5, FGF23

Column: 12935_2025_3843_MOESM1_ESM.xlsx-enrichmentMap_pathways-Unnamed_164; 12935_2025_3843_MOESM3_ESM.xlsx-enrichmentMap_pathways-Unnamed_164
Genes (5): WNT3, IFNA4, PLA2G2F, ROCK2, SRC

Column: 12935_2025_3843_MOESM1_ESM.xlsx-enrichmentMap_pathways-Unnamed_165; 12935_2025_3843_MOESM3_ESM.xlsx-enrichmentMap_pathways-Unnamed_165
Genes (5): VPS4B, RASSF5, RAP1A, IFNA2, DAXX

Column: 12935_2025_3843_MOESM1_ESM.xlsx-enrichmentMap_pathways-Unnamed_166; 12935_2025_3843_MOESM3_ESM.xlsx-enrichmentMap_pathways-Unnamed_166
Genes (5): TNFRSF6B, WNT5A, STAM2, PIK3R3, AKT3

Column: 12935_2025_3843_MOESM1_ESM.xlsx-enrichmentMap_pathways-Unnamed_167; 12935_2025_3843_MOESM3_ESM.xlsx-enrichmentMap_pathways-Unnamed_167
Genes (5): IFNA1, CHMP2A, GADD45G, RAP1B, WNT6

Column: 12935_2025_3843_MOESM1_ESM.xlsx-enrichmentMap_pathways-Unnamed_168; 12935_2025_3843_MOESM3_ESM.xlsx-enrichmentMap_pathways-Unnamed_168
Genes (5): FGF20, TIAM2, CTNNB1, GIT1, CXCR2

Column: 12935_2025_3843_MOESM1_ESM.xlsx-enrichmentMap_pathways-Unnamed_169; 12935_2025_3843_MOESM3_ESM.xlsx-enrichmentMap_pathways-Unnamed_169
Genes (5): CCNA1, GRK6, RELB, CXCR1, PF4

Column: 12935_2025_3843_MOESM1_ESM.xlsx-enrichmentMap_pathways-Unnamed_171; 12935_2025_3843_MOESM3_ESM.xlsx-enrichmentMap_pathways-Unnamed_171
Genes (5): STK4, CXCL2, MAPK12, VPS45, CCL28

Column: 12935_2025_3843_MOESM1_ESM.xlsx-enrichmentMap_pathways-Unnamed_172; 12935_2025_3843_MOESM3_ESM.xlsx-enrichmentMap_pathways-Unnamed_172
Genes (5): IL7R, CXCL3, RELA, STK36, RAB11FIP3

Column: 12935_2025_3843_MOESM1_ESM.xlsx-enrichmentMap_pathways-Unnamed_173; 12935_2025_3843_MOESM3_ESM.xlsx-enrichmentMap_pathways-Unnamed_173
Genes (5): CLTA, CXCL8, PF4V1, FZD10, GNA12

Column: 12935_2025_3843_MOESM1_ESM.xlsx-enrichmentMap_pathways-Unnamed_174; 12935_2025_3843_MOESM3_ESM.xlsx-enrichmentMap_pathways-Unnamed_174
Genes (5): HSPA8, GRK6, CLTB, IL12RB1, FZD5

Column: 12935_2025_3843_MOESM1_ESM.xlsx-enrichmentMap_pathways-Unnamed_175; 12935_2025_3843_MOESM3_ESM.xlsx-enrichmentMap_pathways-Unnamed_175
Genes (5): PIK3CA, HSPB1, CLTC, PTEN, IL12B

Column: 12935_2025_3843_MOESM1_ESM.xlsx-enrichmentMap_pathways-Unnamed_176; 12935_2025_3843_MOESM3_ESM.xlsx-enrichmentMap_pathways-Unnamed_176
Genes (5): CHMP4C, IL13, PIK3R3, PIK3CB, PTPRR

Column: 12935_2025_3843_MOESM1_ESM.xlsx-enrichmentMap_pathways-Unnamed_177; 12935_2025_3843_MOESM3_ESM.xlsx-enrichmentMap_pathways-Unnamed_177
Genes (5): TCF7L1, CXCL9, GRK4, LAMTOR3, IL12RB2

Column: 12935_2025_3843_MOESM1_ESM.xlsx-enrichmentMap_pathways-Unnamed_178; 12935_2025_3843_MOESM3_ESM.xlsx-enrichmentMap_pathways-Unnamed_178
Genes (5): PARD3, RALGDS, IL11RA, PIK3CD, GADD45A

Column: 12935_2025_3843_MOESM1_ESM.xlsx-enrichmentMap_pathways-Unnamed_179; 12935_2025_3843_MOESM3_ESM.xlsx-enrichmentMap_pathways-Unnamed_179
Genes (5): IL12A, NCF1, PTCH1, NGF, GRK5

Column: 12935_2025_3843_MOESM1_ESM.xlsx-enrichmentMap_pathways-Unnamed_180; 12935_2025_3843_MOESM3_ESM.xlsx-enrichmentMap_pathways-Unnamed_180
Genes (5): KDR, ELMO1, DDIT3, ASAP1, MITF

Column: 12935_2025_3843_MOESM1_ESM.xlsx-enrichmentMap_pathways-Unnamed_181; 12935_2025_3843_MOESM3_ESM.xlsx-enrichmentMap_pathways-Unnamed_181
Genes (5): SHC2, MAP3K14, NTRK1, CTNNA3, TNFRSF1B

Column: 12935_2025_3843_MOESM1_ESM.xlsx-enrichmentMap_pathways-Unnamed_182; 12935_2025_3843_MOESM3_ESM.xlsx-enrichmentMap_pathways-Unnamed_182
Genes (5): FOS, IFNA17, PPBP, TAOK1, EPN1
